Paper: PMC12023645
Source: Rummagene, which extracts columns of genes from supplementary tables. Genes are given as human symbols even where the study used another organism, and not in the table's order.

Column: 12915_2025_2211_MOESM1_ESM.docx-2-Gene
Genes (14): MTUS1 BMP7 IL27RA ALDH1A1 MTOR EBF2 ANGPTL4 PPARGC1A DLGAP1 ZNF536 SOX13 TENM2 LAMA4 TMEM26

Column: 12915_2025_2211_MOESM1_ESM.docx-3-Gene
Genes (25): PPARG SLC25A1 CPT1A IGFBP4 LRFN2 ACLY EBF2 SYNE2 HSPA12A ST6GAL1 BMAL2 NEXN ATP6V0A4 DKK3 SNX10 FABP4 B4GALT6 UCP3 FASN CIDEA ACACA SCD ADIPOQ TSPAN12 PDK4
